Gene lists read by software from the paper's tables and supplementary files (Rummagene). Names were converted to human gene symbols, whatever the organism studied; row order is not kept.

Genes (19): AMN1 ANO7 ARF6 BMI1 CARMIL1 EPHA2 EPHA4 HBS1L JUP MESD NES NMRK1 ORM2 RAB14 RC3H2 TMEM150B TMEM18 TTLL11 ZNF706
Column: tjg-35-1-48.nxml-Table_1-Gene_Symbol

Genes (5): EEF1A1 FAU GAPDH GART HSPA8
Column: tjg-35-1-48.nxml-Table_3-Gene

Genes (5): EIF4E IL6 MAPK3 RPL6 RPS3A
Column: tjg-35-1-48.nxml-Table_3-Gene_1

Genes (5): ACTG1 CALM3 RPL18 RPL32 RPS27
Column: tjg-35-1-48.nxml-Table_3-Gene_3

Genes (8): ARF1 CXCL3 EPHA2 IL18 JUP NES ORM2 TERT
Column: tjg-35-1-48.nxml-Supplementary_Table_1-Gene

Genes (229): ABL1 ACOT11 ACSS3 ADO AGMAT AGT AKAP12 AKT3 ALG13 ALG9 AMD1 AMN1 AMPH ANKDD1A ANO1 ANO7 ANTXR2 APOM ARF1 ARF6 ARHGAP19 ARPC5L ATIC BMI1 BRD3 BRMS1L C16orf46 C17orf67 C3orf22 CA13 CACNA1G CALM1 CAMSAP1 CARMIL1 CCDC40 CCT5 CDC42BPB CEMIP CENPT CLXN CNTNAP3B CRIP1 CRTAP CSMD2 CSTF2T CXCL3 CYREN DHRS2 DIDO1 DLST DOCK9 DOK2 DOK6 DPYSL4 ELMOD2 EPHA10 EPHA2 EPHA4 EREG ERP44 ETFRF1 FABP6 FAM169A FCAR FGF19 FKTN FOXJ2 FZD8 G2E3 GABPB1 GATA1 GID8 GLDC GMFB GNAI1 GPR107 GRID1 GSN H4C7 HAUS6 HBS1L HDGFL3 HEXIM1 HNRNPDL HOXD11 HTR1B IL18 IL9 INSIG2 ITGB1BP1 ITIH5 ITPRIPL2 JUP KCNJ13 KCTD10 KDM1B KHNYN KIF7 KIR3DL1 KLF12 KRT24 LGALS9 LHX2 LMCD1 LMTK1 LRFN2 MAP1B MAP3K10 MAP4K5 MAPKAPK3 MCM3 MESD MMP19 MORC2 MSR1 MSRB2 MTBP MYO9A MYOM3 NCEH1 NCF2 NES NF2 NMRK1 NPHP1 NUDT15 NUDT16L1 OMP OR4A15 ORM2 PARD3 PBDC1 PCDHAC2 PCDHB10 PCDHB11 PHF13 PHF14 PHF19 PHF2 PIGH PILRA PKD1 PKNOX1 PLAAT1 PLCB1 PLEKHF2 PLGLB2 PML POR POU6F1 PPP1R36 PPP6C PRR13 PTPN12 PVALB PYCR2 RAB14 RASA1 RASL12 RBM41 RC3H2 RCE1 RFX1 RGS1 RHBDD2 RNF112 RPS3A RRP1B SEMA3A SETX SFXN2 SLC12A4 SLC26A9 SLC35G3 SLC44A2 SLC9A8 SLCO3A1 SMIM10 SMIM11 SNRPA SPDEF SPIB SPTLC1 SRSF10 SRSF12 ST6GALNAC6 STARD13 STK38L SV2B TAC1 TBX2 TDRD5 TERT TET1 TLL2 TMEM150B TMEM18 TMEM250 TMEM43 TMPRSS15 TNFRSF1B TOR1B TRAPPC13 TRDMT1 TRIM56 TRIM6 TRPC1 TSN TSPYL1 TTLL11 TULP2 TXNRD3 TYRP1 UBL4A VSTM4 WBP2NL XAGE2 ZBTB14 ZBTB34 ZCCHC24 ZFP37 ZNF304 ZNF416 ZNF484 ZNF510 ZNF534 ZNF655 ZNF706 ZNF92
Column: tjg-35-1-48.nxml-Supplementary_Table_2-ID

Paper: PMC10837604
